Paper: PMC10154688
Gene lists read by software from the paper's tables and supplementary files (Rummagene). Names were converted to human gene symbols, whatever the organism studied; row order is not kept.

Column: fendo-14-1030453.nxml--Gene
Caption: of genes in the IGF2 signaling pathway ( Figure 2 ) are shown in **Table 2**  Primers for real-time quantitative PCR of mouse tissuesH19IGF1RSTAT3AKT2GLUT2GLUT4GAPDH
Genes (6): IGF1R GAPDH SLC2A4 STAT3 AKT2 SLC2A2
